Paper: PMC5778265
Gene lists read by software from the paper's tables and supplementary files (Rummagene). Names were converted to human gene symbols, whatever the organism studied; row order is not kept.

Column: fimmu-08-01964.nxml--Unnamed_0
Caption: markers, as well as that of molecules involved in antigen presentation, was investigated (Table **1**)  The semi-mature phenotype and tolerogenic messenger RNA (mRNA) expression profile of tolerance-inducing dendritic cells (TolDCs) was not affected by mRNA electroporationNon-EPProtein expressionCD80CD83CD86HLA-DRmRNA expressionLILRB4TLR2
Genes (5): TLR2 CD80 CD83 LILRB4 CD86
